Paper: PMC4195261
Source: Rummagene, which extracts columns of genes from supplementary tables. Genes are given as human symbols even where the study used another organism, and not in the table's order.

Column: JDD2014-392783.nxml--Formulae; JDD2014-392783.nxml--Formulation_code
Caption: is in agreement with the Higuchi model. Results of release kinetics are shown in **Table 5**  Release kinetic study of orally dissolving strips of clobazam using different kinetic modelsZero orderr 2F1F2F3F4F5F6F7F8F9
Genes (7): F9, F8, F5, F2, F3, ATP5PF, F7
